Source: Rummagene, which extracts columns of genes from supplementary tables. Genes are given as human symbols even where the study used another organism, and not in the table's order.

Genes (24): CCL5 CCR7 CD14 CD1C CD3D CD3G CD4 CD79A CD8A CDKN1C CTLA4 CTSS FCGR3A GZMA GZMH IL7R KLRB1 KLRC1 KLRG1 LEF1 MS4A1 S100A9 TCF7 TIGIT
Column: jci-134-177492-s264.pdf-0-Unnamed_1

Genes (397): ABT1 ACTR3 ADRM1 AFF1 AGPS AHNAK AIF1 AIMP1 AKAP8 AKIRIN1 AKT2 ANAPC16 ANKRD49 ANKUB1 AP1G1 APOL6 AREG ARF1 ARFGAP2 ARHGAP30 ARHGAP5 ARHGDIA ARID5A ARL4C ARL5A ARPC4 ARRB2 ARRDC3 ATG3 ATP2A2 ATP2C1 ATP5MC1 ATP5MK ATP6V0B ATP6V0C ATP6V0D1 ATXN3 BCL7C BCL9L BIN1 BIN2 BLOC1S1 BLOC1S2 BTG3 C18orf32 CAPN2 CASP3 CASZ1 CCDC43 CCR7 CCT2 CCZ1 CD3D CD3G CD4 CD52 CD81 CDC40 CENPX CFAP36 CHCHD2 CHMP7 CIAO2B CIB1 CIRSR CISD2 CLTC CMPK1 CNOT1 COG3 COPB1 COPS3 COPS5 COQ7 COQ8A COX17 COX7B CRIP1 CRYZL1 CSNK1D CSNK1E CSNK2A1 CTBS CTR9 CWC25 CYP51A1 DCTN6 DDIT4 DDX27 DERL1 DERL2 DHX29 DHX35 DKC1 DLD DNAJB11 DNHD1 DOK2 DUSP2 DUSP4 DUSP8 EEF1E1 EIF1AX EIF2S1 EIF3B EIF3J EIF6 ELK3 ENY2 EPM2AIP1 ERH ERLEC1 ETF1 ETFB EVI2A FABP5 FAM193A FBRS FBXO9 FCGRT FOSL2 FUBP3 FYB1 G3BP2 GABARAP GADD45A GATA3 GBP2 GIMAP7 GLTP GMFB GNAI3 GNG10 GOLGB1 GPATCH4 GPRIN3 GPSM3 GTPBP6 GUK1 H1-4 H3-3A H4C5 HAUS2 HCLS1 HEATR1 HELB HIF1A HLA-E HMCES HMGN3 HMGXB4 HNRNPH3 HNRNPL HSPA4 HSPH1 ICOS IFI16 IFI6 IKZF1 ILRUN IMP4 INTS6 IPO7 ISY1 ITGAE ITM2A JMJD6 JPT1 KDELR1 KDM3A KDM4B KDM5B KHDC4 KHSRP KIN KLF2 KLHL6 KLRB1 KLRK1 KMT2B KPNA2 KRTCAP2 LAMTOR1 LAMTOR3 LAMTOR4 LAMTOR5 LAPTM4A LAT LBH LCLAT1 LGALS1 LIMD2 LMBR1L LMNB1 LPIN1 LRRC75A LSM1 LSM4 LYAR LYSMD2 MADD MAP2K2 MAP2K7 MAPKAP1 MAT2B MBD2 MDM2 MED4 MIDEAS MIDN MORC3 MRPL1 MRPL21 MRPL22 MRPL50 MVD MXD4 MYG1 MYL12A NABP1 NAMPT NCKAP1L NDST2 NDUFA12 NDUFA3 NDUFAB1 NDUFB10 NDUFC2 NDUFS3 NDUFS8 NOAZFP NSMCE1 NUB1 NUDT21 NUMA1 NUP50 OCIAD2 ODR4 OTUB1 P4HB PAPOLA PASK PBDC1 PCBP1 PDAP1 PDCD5 PDCL3 PDRG1 PEF1 PET100 PEX2 PFN1 PGGT1B PGP PGRMC2 PHYH PIGH PIM3 PKIA PLEKHF2 PLEKHJ1 PLK3 PMAIP1 PNO1 POLB POLR2K POLR3GL POMP PPP1R14B PRDX1 PRELID3B PRKAR1A PRPF31 PRPS1 PRRC2C PSMA7 PSMB3 PSMB9 PSMC2 PSMC4 PSMC5 PSMD14 PSMD2 PSMD8 PTBP1 PTK2B PTPN7 PTPRE PUF60 RAB11A RAB33A RAE1 RASGEF1B RBM23 RBM38 RBX1 RCAN3 RCHY1 RCSD1 RESF1 REXO1 RGCC RGS1 RHOG RIT1 RNF114 RNF7 RRP7A RTF1 S100A10 S100A6 SAP30BP SART1 SAT1 SBNO2 SC5D SCYL2 SELENOH SELENOK SELL SEMA4D SEPTIN9 SH3BGRL3 SH3YL1 SHPRH SLC25A32 SLC37A3 SLFN5 SMU1 SNRNP200 SNRPB SNRPG SNRPN SNU13 SOX4 SQLE SQSTM1 SRRT STAT3 STAT5A STK38L SUB1 SYNJ2 SYTL2 TBC1D2B TBC1D4 TGS1 TMBIM6 TMC6 TMCO1 TMEM120B TMEM222 TMEM9B TP53BP1 TP53BP2 TPI1 TPM4 TRAF4 TRAPPC5 TRAT1 TRDMT1 TRIM13 TRIM26 TRIM44 TRMT10C TRMT112 TSTD1 TUBA4A TUBGCP5 TUG1 TXNDC12 TXNDC17 TXNIP UBC UBE2A UBE2B UBE2D3 UBL5 UFM1 UGCG UPF1 UPF3B USP37 USP9Y VEGFB VIM VPS13C VTI1B WIPF2 XPO1 YBX3 YPEL2 YPEL5 YTHDF1 ZBED11 ZNF350 ZNF682
Column: jci-134-177492-s266.xlsx-scRNAseq_CD4-DEGs_between_Teplizumab_and_Placebo_avg_log2FC_0_2_and_p_value_adjusted_0_05

Genes (1513): AATF ABCA1 ABCA5 ABCB1 ABCC1 ABCG1 ABHD14B ABI1 ABLIM1 ABTB3 ACAP1 ACAP2 ACBD6 ACO2 ACTR10 ADAM17 ADGRE5 ADIPOR1 ADK ADNP ADNP2 ADSS2 AEBP2 AGO2 AGO3 AGPAT3 AGPAT5 AGTPBP1 AHCTF1 AHI1 AIP AKAP13 AKAP17A AKNA AKT3 ALG13 ALYREF AMBRA1 AMFR ANAPC10 ANAPC5 ANK3 ANKH ANKHD1 ANKIB1 ANKRD11 ANKRD12 ANKRD13C ANKRD17 ANKRD28 ANKRD36 ANKRD44 ANP32B ANXA11 ANXA2R ANXA7 AP2B1 AP2M1 AP3B1 AP3M2 APBA2 APBB1 APBB1IP APC APPBP2 APPL2 APRT AQR ARAP2 ARB2A ARCN1 ARF4 ARFGEF1 ARFGEF2 ARHGAP15 ARHGAP26 ARHGEF7 ARID1A ARID1B ARID2 ARID4B ARID5B ARIH1 ARIH2 ARL6IP4 ARL6IP5 ARL8B ARMC8 ARMH3 ARPC1A ARPC5 ARPC5L ARPP19 ASAP1 ASB3 ASB8 ASCC2 ATAD1 ATAD2 ATAD2B ATE1 ATF2 ATF6 ATF7IP2 ATG2A ATL2 ATM ATOSA ATP11B ATP13A3 ATP1A1 ATP1B3 ATP2B1 ATP5F1D ATP6V0E1 ATP6V1H ATP8A1 ATP9B ATXN1 ATXN2L ATXN7 ATXN7L3B AVL9 B3GLCT B3GNT2 B4GALT1 BACC1 BACH2 BAG1 BAG5 BANP BAZ1A BAZ2A BBX BCCIP BCL11B BCL7B BEX2 BICDL1 BICRAL BIRC3 BIRC6 BMAL1 BMI1 BOD1L1 BRAF BRD1 BRD4 BRD7 BRD9 BRWD1 BSDC1 BST2 BTAF1 BTBD1 BTBD10 BTBD9 BUD23 C1GALT1 C6orf62 C8orf33 C9orf78 CAB39 CACUL1 CACYBP CALM3 CAMK1D CAMK2D CAMK4 CAMTA1 CAND1 CAPZA1 CASK CBFB CBLB CBLL1 CBX4 CBX5 CCDC12 CCDC47 CCDC57 CCDC85B CCDC91 CCL5 CCM2 CCNC CCND3 CCNH CCNL1 CCNT1 CCNY CCSER2 CCT6A CD247 CD27 CD2AP CD37 CD3E CD4 CD44 CD46 CD48 CD5 CD53 CD55 CD6 CD7 CD74 CD96 CD99 CDC123 CDC27 CDC37 CDC42 CDC42SE1 CDC42SE2 CDC73 CDK13 CDK17 CDK5RAP1 CDKAL1 CDKN1B CDKN2AIP CDYL CEBPB CELF1 CELF2 CEMIP2 CEP170 CEP57 CERT1 CFAP97 CFL1 CFL2 CHCHD10 CHD1 CHD3 CHD6 CHFR CHIC2 CHMP4B CHST11 CIAO1 CITED4 CLASP1 CLASP2 CLDND1 CLEC2D CLIC1 CLIP1 CLIP4 CMC2 CMIP CMSS1 CMTM6 CMTM7 CMTM8 CNIH4 CNOT2 CNOT4 CNOT6L CNOT7 CNOT8 CNOT9 COA1 COG5 COP1 COPA COPS2 COPS8 CORO1B CORO7 COX16 CPNE3 CRCP CREB1 CREBBP CREBZF CREM CRLF3 CRTC3 CRY1 CRYBG1 CSNK1A1 CSNK1G2 CSRNP1 CTDP1 CTPS1 CTSW CUL1 CUL2 CUL3 CUL4A CUL5 CUTA CWF19L1 CWF19L2 CXCL8 CXCR4 CYBA CYLD CYRIB CYTH1 DCAF5 DCP1A DDX21 DDX39A DDX39B DDX3X DDX42 DDX5 DDX50 DEAF1 DEF6 DEGS1 DENND1B DENND4A DENND4C DENND6A DESI2 DGKA DGKZ DICER1 DIP2B DIPK1A DIS3 DIS3L2 DLG1 DLST DNAJB6 DNAJC1 DNAJC15 DNAJC2 DNAJC3 DNM2 DOCK10 DOCK2 DOCK8 DOCK9 DPF2 DPM1 DPYD DRAP1 DRG1 DSTN DSTYK DTNBP1 DUSP1 DUSP10 DUSP16 DYM DYNLL2 DYNLT1 DYRK1A DYRK2 EDF1 EEF1AKMT2 EFR3A EHMT1 EID1 EIF2AK3 EIF2S3 EIF3K EIF3L EIF4A3 EIF4B EIF4G2 EIF5B ELF1 ELL2 ELMO1 ELOC ELOVL5 ELP2 EMC7 EMD EML4 ENO1 ENSA EP400 EPC1 EPRS1 EPS15 ERBIN ERC1 ERCC6L2 ERGIC2 ERP29 ERP44 ESD ESYT2 ETFDH ETNK1 ETS1 ETV6 EVI2B EWSR1 EXOC2 EXOC4 EXOC6B EZR FAAH2 FAF1 FAF2 FAM120B FAM133B FAM13B FAM168B FAM169A FAM174C FAM177A1 FAM222B FAM76B FAR1 FBL FBXL17 FBXL20 FBXO11 FBXO21 FBXO28 FBXO34 FBXO38 FBXO42 FBXW11 FBXW2 FBXW7 FCHSD2 FDX1 FHIP2A FILIP1L FIS1 FKBP5 FLNB FMNL1 FMR1 FNBP1 FNIP1 FOXJ3 FOXK1 FOXK2 FOXN3 FOXO1 FOXO3 FOXP1 FRS2 FTH1 FUS FYN FYRD1 GAB2 GABARAPL1 GABPB1 GADD45B GALM GALNT1 GALNT11 GAPVD1 GARRE1 GATAD2B GCN1 GFPT1 GGA2 GIGYF2 GINM1 GLCCI1 GLG1 GLUD1 GLYR1 GMCL1 GMEB2 GNA13 GNAQ GNAS GNB1 GNB2 GNB5 GNG2 GNG5 GNPTAB GOLGA4 GOLGA8A GOLPH3 GOLT1B GPATCH8 GPCPD1 GPR132 GPS2 GRAP2 GRK5 GRPEL1 GSPT1 GSTK1 GTF2B GTF2F2 GTF3A GTF3C4 GTF3C6 GZMM H1-10 H1-2 H1-3 H2AC11 H2AC20 H2AZ2 HABP4 HACD3 HADHA HAT1 HECA HECTD1 HECTD4 HELZ HERC1 HERC3 HERPUD1 HERPUD2 HEXA HGSNAT HIGD2A HIP1R HIPK1 HIPK2 HIVEP1 HIVEP2 HIVEP3 HK1 HLA-C HLA-DPB1 HLA-F HMGA1 HMGB1 HMGN1 HNRNPA2B1 HNRNPDL HNRNPF HNRNPM HNRNPU HOOK2 HPCAL1 HSF2 HSP90AB1 HSP90B1 HSPA5 HSPA8 HSPB1 HSPD1 HTT HUWE1 HYCC2 IDI1 IDS IER2 IFITM2 IFNGR1 IFNGR2 IFT20 IGF1R IGF2R IK IL16 IL21R IL2RG IL32 IL4R ILF3 ILKAP IMMP2L IMP3 INO80 INPP4B INPP5D INPP5K IP6K1 IQGAP1 IRAG2 IRF1 IRF3 IRS2 ISCA1 ISG15 ITCH ITFG1 ITGB2 ITK ITPKB ITPR2 ITPRIP ITSN2 IWS1 JAK3 JARID2 JMJD1C JUN JUNB KANSL1 KAT7 KBTBD2 KCMF1 KCTD20 KDELR2 KDM2B KDM3B KDM4C KDM5A KDM6A KDM6B KDM7A KGD4 KIAA0232 KIAA1143 KIF20B KIFAP3 KLF12 KLF6 KLHL18 KLHL20 KLHL24 KLHL5 KMT2C KMT2E KPNA1 KPNA4 KPNA5 KPNA6 KPNB1 KRAS LATS1 LCP1 LDHB LDLRAD4 LEPROTL1 LETMD1 LIME1 LITAF LMBR1 LMBRD1 LMNA LMTK2 LPP LPXN LRBA LRCH3 LRRC8B LRRC8C LRRC8D LRRFIP1 LRRFIP2 LSM14A LSM6 LSP1 LTAP1 LTB LUC7L2 LUZP1 LY6E LYST MACF1 MACO1 MAD1L1 MAEA MAGOH MAGT1 MAL MAN1A2 MAN2A1 MAP2K4 MAP3K2 MAP3K3 MAP4K5 MAPK1 MAPK14 MAPK1IP1L MAPK6 MAPK8 MAPK8IP3 MAPKAPK2 MAPRE2 MARK3 MBD5 MBP MBTD1 MCM9 MECP2 MED13L MED14 MED15 MED23 MED26 MED27 MED30 MEF2D METTL26 METTL9 MFSD11 MFSD6 MGAT4A MGAT5 MICU2 MKLN1 MKRN1 MLF2 MLLT10 MLLT3 MNAT1 MOB4 MON2 MORF4L2 MPC1 MPP7 MPPE1 MPZL3 MRPL20 MRPL33 MRPL34 MRPL47 MRPS12 MRPS21 MRPS28 MRPS34 MRTFA MSI2 MSL3 MT-ATP6 MT-ATP8 MT-ND4L MT-ND5 MT-ND6 MTF2 MTFP1 MTMR1 MTMR14 MTMR3 MTMR6 MTMR9 MTR MTREX MYADM MYC MYDGF MYL6 MYLIP MYO9B N4BP1 N4BP2L1 NAA15 NAA20 NAA25 NAA50 NANS NARS1 NASP NBAS NBDY NCK2 NCOA1 NCOA2 NCOA3 NCOA5 NCOR1 NDEL1 NDFIP1 NDUFA11 NDUFA9 NDUFAF6 NDUFB11 NDUFB2 NDUFB3 NDUFB6 NDUFB7 NDUFB9 NDUFS1 NDUFS4 NDUFS6 NDUFV2 NEDD9 NEK1 NELFA NELL2 NEMF NENF NFAT5 NFATC1 NFATC3 NFE2L2 NFKB1 NFKB2 NFKBIB NFU1 NHP2 NIPBL NKAP NLRC5 NLRP1 NME2 NME3 NOL10 NOSIP NPC2 NPLOC4 NR1D2 NR1H2 NR2C2 NR3C1 NR3C2 NR4A2 NRF1 NSMAF NSMCE2 NSMCE3 NSRP1 NT5C2 NT5C3A NUP107 NUP214 NUP54 NUP58 NUP88 NUP98 NXT1 ODC1 OGT OPA1 ORAI1 ORMDL3 OSBP OSBPL8 OSBPL9 OTULIN OTULINL OXCT1 P2RY10 P2RY8 PA2G4 PABPC4 PACS1 PAFAH1B1 PAK2 PAN3 PARP4 PBRM1 PBX4 PCBP2 PCED1B PCGF5 PCMT1 PCMTD1 PCNX1 PCNX2 PDCD4 PDCD6IP PDE3B PDE4B PDE4D PDIA3 PDK1 PDS5A PELI2 PER1 PEX14 PFKFB3 PGK1 PHACTR2 PHACTR4 PHF1 PHF10 PHF12 PHF20 PHF21A PHF3 PHLDB3 PI4KA PIAS1 PIAS2 PICALM PIK3C2A PIK3CA PIK3CB PIK3CD PIK3R5 PIM1 PIN1 PIP5K1A PITPNC1 PJA2 PKM PKN2 PLCG2 PLCL1 PLCL2 PLEKHA2 PLEKHB2 PLEKHM2 PLPP1 PMF1 PNPLA2 PNRC1 PNRC2 POGZ POLD4 POLDIP3 POLE4 POLR2A POLR2J3 POLR2L POLR3E POU2F1 PPA1 PPA2 PPHLN1 PPIG PPM1A PPM1B PPP1CB PPP1CC PPP1R12A PPP1R15B PPP1R16B PPP2R2A PPP2R3C PPP2R5A PPP2R5C PPP2R5E PPP3CA PPP3CB PPP3CC PPP3R1 PPP4C PPP6C PPP6R2 PPP6R3 PPWD1 PRDX2 PREX1 PRKAR2A PRKCA PRKCB PRKCH PRKCQ PRKRIP1 PRKX PRMT9 PRPF40A PRRC2B PSEN1 PSMA3 PSMB7 PSMD1 PSMD11 PSMD4 PSMD5 PSMD6 PSME1 PSME2 PSME4 PSPC1 PTBP2 PTGER4 PTK2 PTPN22 PTPRA PTPRJ PTS PUM1 PUM2 QKI QRICH1 R3HCC1L RAB10 RAB12 RAB14 RAB1A RAB22A RAB2A RAB30 RAB3GAP1 RAB3GAP2 RAB5C RAB5IF RAB7A RAB8B RABEP1 RABGAP1 RABGAP1L RABGEF1 RAD54L2 RAF1 RALA RALGAPA1 RALGAPA2 RALGAPB RANBP6 RANBP9 RANGAP1 RAP1A RAP2C RAPGEF1 RAPGEF6 RARA RARS2 RASA1 RASA2 RASA3 RASGRP1 RASGRP2 RASSF3 RB1 RB1CC1 RBCK1 RBL1 RBL2 RBM26 RBM27 RBM34 RBMS1 RBPJ RC3H1 RC3H2 RCN2 RCOR1 REEP5 REL RELB RELCH RELL1 REPS1 RETREG1 REV3L REX1BD RFFL RFTN1 RFX3 RFX7 RHEB RHOH RIC1 RICTOR RILPL2 RIOK1 RIPK1 RIPOR2 RLF RLIM RNASEH2B RNASET2 RNF103 RNF11 RNF111 RNF115 RNF125 RNF13 RNF138 RNF149 RNF166 RNF168 RNF169 RNF216 RNF34 RNF38 RNF6 RNGTT RORA RPA3 RPIA RPL12 RPL23A RPRD1A RPRD1B RPRD2 RPS10 RPS26 RPS4Y1 RPS6KA3 RPS6KA5 RPS6KB1 RPSA RPTOR RRAS2 RREB1 RRM1 RRP1B RSL1D1 RTCA RTTN RUNX1 RUNX3 RWDD3 RYBP S100A4 SAMSN1 SAR1A SARAF SARNP SART3 SATB1 SBF2 SCAF11 SCAF4 SCAF8 SCAPER SCFD1 SCLT1 SCML1 SCML4 SDCBP SDF2 SDHB SDHC SDHD SDR42E2 SEC11A SEC11C SEC14L1 SEC16A SEC23A SEC24B SEC61B SEC61G SEC62 SECISBP2 SELENOF SELENOT SELENOW SEM1 SENP2 SENP5 SENP6 SEPHS2 SEPTIN6 SERF2 SERINC3 SERINC5 SERPINB9 SERTAD1 SET SETD1B SETD2 SETD5 SF3B1 SF3B3 SFMBT1 SFMBT2 SFXN1 SH2D1A SH3D19 SH3KBP1 SHOC2 SIAH1 SIAH2 SIK3 SIPA1L1 SIRAL2 SKAP1 SKI SKIC3 SKIL SKP1 SLA SLBP SLC20A2 SLC23A2 SLC25A16 SLC25A26 SLC25A37 SLC2A3 SLC2A4RG SLC30A5 SLC30A7 SLC30A9 SLC35E1 SLC38A1 SLC39A10 SLC4A7 SLC71A1 SLC7A5 SLC9A8 SLCO3A1 SLIRP SLMAP SMAP1 SMAP2 SMARCC1 SMC4 SMCHD1 SMPD4 SMURF1 SMURF2 SMYD3 SND1 SNIP1 SNN SNRK SNRNP40 SNRPF SNX1 SNX13 SNX2 SNX25 SNX29 SNX4 SNX9 SORL1 SOS1 SOS2 SP3 SPCS2 SPIN1 SPOCK2 SPPL2A SPPL3 SPTLC1 SREBF2 SREK1IP1 SRGN SRP54 SRPK2 SRSF1 SRSF11 SRSF2 SRSF4 SRSF7 SS18 SS18L2 SSBP1 SSBP2 SSH2 ST13 ST3GAL5 STAG1 STAT4 STAT5B STAU1 STIM1 STIM2 STK17B STK4 STRAP STT3B STUB1 STX12 STX16 STX5 STXBP5 SUCLA2 SUMO1 SUPT5H SUPT6H SURF2 SURF4 SVIP SYAP1 SYNE1 SYPL1 SYTL3 TAB2 TACC1 TAF1 TAF2 TAF3 TAF4B TAGLN2 TANK TASOR2 TBC1D10C TBC1D15 TBC1D22A TBC1D23 TBL1X TBL1XR1 TC2N TCERG1 TCF12 TCF20 TCF25 TDG TECR TENT2 TENT4B TENT5C TET2 TEX14 TFDP2 TGFB1 TGFBR2 TGIF1 TGIF2 THADA THOC2 THRA THRAP3 TIMM10 TIMM10B TIMM17A TIPRL TKT TLE3 TLK1 TLN1 TM9SF3 TMCC1 TMED9 TMEM107 TMEM131 TMEM131L TMEM160 TMEM161B TMEM165 TMEM181 TMEM219 TMEM238 TMEM242 TMEM243 TMEM245 TMEM248 TMEM256 TMEM259 TMEM41B TMEM50A TMEM87A TMPO TMSB10 TNFAIP3 TNFAIP8 TNFRSF14 TNFSF8 TNIK TNKS TNPO1 TNPO3 TNRC6A TNRC6B TNRC6C TOB1 TOGARAM1 TOM1 TOMM7 TOP1 TOP2B TOX4 TPM3 TPR TPRKB TRABD TRAF3 TRAF3IP3 TRAPPC10 TRAPPC6A TRAPPC9 TRIAP1 TRIM22 TRIM23 TRIM33 TRPC4AP TRPM7 TRPS1 TSC22D2 TSG101 TSHZ1 TSLIG2 TSLIG3B TSN TSPO TSPYL2 TSPYL4 TSR2 TSTD2 TTC17 TTC33 TTC7A TTF1 TTN TUFM TUT7 TXLNG TXNDC11 TXNL4A TXNRD1 TYW1 U2AF1L4 UBA6 UBAC2 UBAP1 UBE2E1 UBE2E2 UBE2E3 UBE2H UBE2K UBE2L3 UBE2Q1 UBE2R2 UBE2S UBE2V1 UBE2V2 UBE3A UBE4A UBE4B UBL3 UBR1 UBR3 UBR4 UBR5 UBXN1 UBXN4 UFD1 UFL1 UMAD1 UPF2 UPP1 UQCRC2 USP11 USP16 USP24 USP25 USP34 USP36 USP4 USP42 USP47 USP8 USP9X UTP18 VAMP2 VAPB VCP VDAC1 VEZF1 VMP1 VOPP1 VPS13B VPS13D VPS26A VPS36 VPS37B VPS4A VPS8 VTA1 VTI1A WAS WASHC4 WASHC5 WDFY2 WDPCP WDR20 WDR26 WDR33 WDR37 WIPF1 WIPI2 WSB1 WWOX WWP2 XPC XPO4 XPO6 XPR1 YAF2 YES1 YIPF5 YJU2B YLPM1 YY1AP1 ZBTB20 ZBTB24 ZBTB35 ZBTB44 ZBTB7A ZC3H18 ZC3H6 ZCCHC10 ZCCHC17 ZCCHC7 ZCRB1 ZDHHC17 ZDHHC20 ZDHHC6 ZEB1 ZER1 ZFAND3 ZFAND6 ZFP36 ZFYVE27 ZHX2 ZMYM2 ZNF10 ZNF107 ZNF14 ZNF141 ZNF148 ZNF207 ZNF254 ZNF267 ZNF281 ZNF292 ZNF331 ZNF335 ZNF33A ZNF407 ZNF410 ZNF428 ZNF43 ZNF506 ZNF507 ZNF586 ZNF644 ZNF675 ZNF708 ZNF827 ZNF830 ZNF92 ZNHIT6 ZNRF2 ZRSR2 ZSWIM6 ZZEF1
Column: jci-134-177492-s266.xlsx-scRNAseq_CD4-DEGs_between_Teplizumab_and_Placebo_avg_log2FC_0_2_and_p_value_adjusted_0_05_1

Genes (392): ABHD14B AGPS ANAPC10 ANAPC16 ANKIB1 ANP32B AP3M2 APC APRT ARHGAP9 ARID5A ARL4A ARL6IP4 ARPC1B ARPC5 ARPC5L ASB8 ATF3 ATG2A ATG4B ATM ATP5F1D ATXN7L3B BCAP31 BCOR BIN2 BRD4 BRD7 BRF1 BST2 BTBD10 BUD23 C12orf57 CANX CASP3 CASZ1 CCDC107 CCDC12 CCDC85B CCDC93 CCL3L1 CCL5 CD160 CD164 CD37 CD3G CD52 CD58 CD6 CD7 CD74 CD8A CD8B CD99 CEP95 CFL1 CHD7 CHFR CHLSN CIB1 CLIC1 CLIC3 CMC2 CNIH4 CNOT1 COA1 CORO1A COTL1 COX16 COX7B CRIP1 CRTC2 CSNK1A1 CST7 CXCL8 CXCR3 CXCR4 CYBA DCAF15 DDI2 DDX39B DDX3Y DDX50 DEGS1 DENND3 DESI2 DNAJB6 DNAJC15 DNAJC3 DOK2 DPM1 DPP8 DUSP10 DUSP4 DUSP8 EDF1 EEIG2 EFHD2 EIF1AX EIF3J EIF3K EIF4B EIF5B ELP5 EMB EMC7 ETF1 ETS1 FABP5 FAM133B FAM177A1 FAM193A FAM53C FBL FDX1 FHIP2A FIS1 FXYD5 GAPVD1 GCN1 GIGYF2 GLMN GLYR1 GNAI2 GOLT1B GPR65 GPS2 GPSM3 GSPT1 GTF2B GTF3A GTPBP4 GZMA GZMH H2AC20 H2AZ1 H2AZ2 HACD3 HCST HECTD1 HLA-DPA1 HLA-DPB1 HLA-DRA HLA-DRB1 HLA-DRB5 HMGN1 HNRNPDL HSPH1 HYCC2 ICAM3 IDI1 IFITM2 IFNG IL2RG IL4R IL7R ING3 IRAG2 ITGA5 ITGB2 JMJD6 JPT1 KANSL3 KAT6A KBTBD2 KDM3B KDM5A KDM6B KIAA0232 KIF20B KLF3 KLRB1 KLRD1 KPNA1 KRAS LCP1 LDHB LENG1 LEPROTL1 LMNA LMTK2 LSP1 LTAP1 LY6E MAF MAPK14 MCOLN2 MED13 MED14 MED15 MED26 MEF2A METTL26 MIF MORF4L2 MRPL20 MRPL47 MRPL55 MT2A MTF2 MXD4 MXI1 MYBL1 MYL12A MZT2B N4BP1 N4BP2L1 NAA15 NAA50 NAMPT NCK2 NCR3 NDUFA11 NDUFB11 NDUFB9 NDUFS5 NDUFV2 NEDD8 NFE2L2 NOSIP NR4A3 NUCB1 NUP214 OAZ1 ODC1 OTULIN PDCD6IP PDIA3 PER1 PFN1 PIK3CD PIK3CG PIM3 PKN2 PLAC8 PLEKHM2 PMEPA1 PMF1 POLR2L POLR3GL PPP1CA PPP2R2D PPP4R3B PPP6C PPWD1 PRDM1 PRDX2 PRF1 PRKD3 PRMT2 PRPF40A PSAP PSMA7 PSMD4 PTPN7 PTPRE QRICH1 RAB22A RAB30 RAB9A RABGAP1 RAC1 RAC2 RALGAPB RASGEF1B RBM10 RBPJ RCAN3 REEP5 RGCC RHEB RMC1 RNASET2 RNF103 RNF149 RNF169 RNF19A RPRD1B RREB1 RSL1D1 RSRP1 RTCB S100A4 SAMHD1 SAMSN1 SAR1A SARNP SCAF11 SDR42E2 SEC61G SEC62 SELENOT SELENOW SENP6 SERF2 SERP1 SETD5 SH2B3 SIRAL2 SKIL SLA SLC25A16 SLC25A32 SLC35E1 SLC37A3 SLC4A7 SLC6A6 SLC71A1 SLC7A5 SLIRP SMC4 SMCHD1 SMPD4 SNRNP40 SNRPD2 SNX13 SPON2 SPTLC2 SPTY2D1 SRCAP SREK1IP1 SRSF11 SSH1 SSR2 ST13 STAG2 STAT5A STAU1 STK17A STRAP STX11 STX16 SUB1 SUMO1 SUPT5H SUPT6H SURF4 SYTL1 TAGLN2 TBC1D10C TBC1D2B TBCD TCERG1 THUMPD1 THUMPD2 TIPRL TLE1 TLE3 TLE4 TLE5 TLN1 TM9SF3 TMEM243 TMEM258 TMEM50A TMF1 TNFRSF1B TOM1 TRAPPC6A TRIM22 TRMT112 TSHZ1 TSTD2 TTC39C TUBA4A TUBB TUFM TXNIP TYROBP UBE2B UBE3C UBE4A UCP2 UFL1 UROS USP12 USP16 WAS WASHC5 WSB1 XCL2 XPO6 XRN1 YARS1 YBX3 YIPF5 ZBTB1 ZDHHC7 ZFP36L2 ZNF335 ZNF708 ZNF827
Column: jci-134-177492-s266.xlsx-scRNAseq_CD8-DEGs_between_Teplizumab_and_Placebo_avg_log2FC_0_2_and_p_value_adjusted_0_05

Genes (674): ABCG1 ACBD3 ACTB ACTN4 ADIPOR1 ADNP AKAP8L ANAPC10 ANAPC16 ANKIB1 ANKRD13D ANP32B ANXA11 ANXA6 AP3M2 APOBEC3G APRT ARFGAP3 ARHGAP30 ARHGAP9 ARID1A ARID4A ARL5A ARL6IP4 ARPC1B ARPC5 ARPC5L ARPP19 ASB8 ATG13 ATG2A ATM ATMIN ATOSA ATP1A1 ATP2A2 ATP5F1D ATP5F1E ATP5PB ATP6V0E1 ATXN7 BAZ1A BAZ2A BCL2 BCL9L BCOR BID BIN2 BLOC1S2 BNIP3L BOD1L1 BPGM BRD1 BRD4 BRD7 BRF1 BRI3 BST2 BTBD10 BTG2 BUB3 BUD23 C12orf57 CACUL1 CAPN2 CAPNS1 CAPZA2 CARD16 CASP3 CCDC107 CCDC12 CCDC47 CCDC85B CCDC93 CCL3L1 CCND3 CCNDBP1 CD2 CD2AP CD37 CD3D CD3G CD44 CD52 CD58 CD6 CD82 CD8A CD99 CDC123 CDC27 CDC37 CDC40 CDK11B CDK5RAP1 CEBPD CEP95 CERS5 CFL1 CHCHD10 CHD1 CHD7 CHFR CHST12 CIB1 CIRSR CKLF CLIC1 CLTA CMC2 COA1 COPA COPB1 COQ7 CORO1A CRLF3 CRTC3 CSNK1A1 CSNK1D CST7 CSTB CUTA CXCR3 CXCR4 CYBA CYCS DAD1 DCAF15 DCP1A DCTN6 DDI2 DDX3Y DENND3 DENND6A DERL1 DESI2 DGKD DHRS3 DHX36 DNAJB6 DNAJC15 DNAJC2 DNAJC3 DPM1 DPP8 DRAP1 DSTYK DUSP10 DUSP4 DYNC1LI2 DYNLL2 EDF1 EEIG1 EEIG2 EIF3J EIF3K EIF4B ELF1 ELK3 ELL ELP5 EMB EMC7 EMP3 ENO1 EPN1 ERH ERLEC1 ERO1B ERP29 ETS1 EVI2B EVL EXOG FAF2 FAM133B FAM169A FAM174C FAM177A1 FAM193A FAM43A FBL FBXW5 FDX1 FIBP FIS1 FKBP11 FLNA FMNL1 FTH1 FUBP3 FXYD5 FYB1 FYRD1 FZR1 GABARAPL1 GAPVD1 GBP5 GCC2 GCHFR GCN1 GINM1 GMEB2 GMFG GNAI2 GNAS GNG5 GOLGB1 GPBP1L1 GPR107 GPSM3 GSPT1 GSTK1 GTF2B GTF3A GTPBP4 GUSB GZMA GZMH H1-10 H2AC11 H2AC15 H2AC20 H2AC6 H3-3A H3C4 HADHB HCLS1 HCST HDGF HECA HECTD1 HELB HIP1R HLA-DPB1 HLA-F HMGB1 HMGB2 HNRNPDL HOPX HYCC2 IDI1 IDS IER5 IFI44 IFIH1 IFIT3 IFITM1 IFITM2 IFNGR1 IL10RA IL2RG IL4R IL7R IRAG2 ISG15 ISG20 ITGA5 ITGAE ITGB1 ITGB2 IVNS1ABP JAK1 JMJD6 KAT6A KCTD20 KDM3B KDM5A KDM6B KIAA0232 KLF6 KLHDC4 KMT5B KPNA1 KPNA4 KRAS KRTCAP2 LAMP1 LAMTOR3 LCP1 LDHA LDHB LEPROTL1 LGALS1 LIME1 LMNA LMTK2 LPGAT1 LPIN2 LRRC40 LRRFIP2 LSM14B LSP1 LUZP1 LY6E MACF1 MAP2K3 MAP2K7 MAP3K4 MAPK14 MAPKAPK2 MARCHF5 MARCHF7 MCRIP1 MED14 MED15 MED23 MED26 MED4 MED6 METRNL METTL26 MEX3C MFF MGAT1 MICOS10 MICOS13 MIF MLXIP MOB3A MORF4L2 MRPL22 MRPL47 MRPS21 MT-CO1 MT2A MTF2 MTFP1 MTMR14 MTMR6 MTMR9 MXD4 MYADM MYBL1 MYL12A MZT2B N4BP1 N4BP3 NAA10 NAA15 NAA50 NABP1 NAPA NAPG NBL1 NCR3 NCS1 NDEL1 NDUFA11 NDUFA3 NDUFAB1 NDUFB10 NDUFB7 NDUFB8 NDUFB9 NDUFV2 NEDD8 NFE2L2 NFKB2 NFKBIA NFKBIZ NLRC3 NPLOC4 NR1D2 NR4A3 NT5C3A NUP214 NUP58 OAZ1 OCIAD1 OCIAD2 ODC1 OSBPL7 OTULIN OTULINL PATL2 PCMT1 PDAP1 PDCD5 PDCD6IP PDE4B PER2 PEX2 PFKFB3 PFN1 PGK1 PGLS PHACTR4 PHC3 PHF1 PHF20L1 PIAS2 PIK3CG PKM PKN2 PLAC8 PLEKHB2 PLEKHM2 PLEKHO1 PLP2 PMEPA1 PMF1 POLD4 POLR2L POLR3GL POM121 PPA1 PPIG PPIL2 PPP1CA PPP1R14B PPP2R2D PPP6C PPWD1 PRDM1 PRDX2 PRDX6 PRKD3 PRPF40A PSMA7 PSMB9 PSMD11 PSMD12 PSMD4 PSMD5 PSME1 PSME2 PTMA PTPN7 PTPRE QRICH1 RAB18 RAB22A RAB30 RAB5A RAB6A RABGAP1 RAC2 RAD23B RAD54L2 RALGAPB RALGDS RAP1B RARA RASGEF1B RASSF5 RBCK1 RBM10 RBM26 RBM27 RBM38 RBM6 RBPJ RCN2 RCSD1 REEP5 REX1BD RGCC RHEB RHOF RHOQ RIF1 RINT1 RIOK3 RIPOR2 RMC1 RNASET2 RNF103 RNF149 RNF168 RNF19A RNF34 RNF4 RNF7 ROCK1 RPAP2 RPRD1B RRBP1 RREB1 RSL1D1 RSRP1 RTCA S100A10 S100A4 S1PR1 SAFB SAMD4B SAMSN1 SARAF SARNP SAT1 SCAF11 SDCBP SEC61G SEC62 SEL1L SELENOO SELENOT SELENOW SENP6 SEPTIN7 SERF2 SETD5 SH2D1A SH3BGRL SH3BGRL3 SHFL SHISA5 SIRAL2 SKIL SLA SLBP SLC15A4 SLC35E1 SLC37A3 SLC39A8 SLC4A7 SLC6A6 SLC7A5 SLCO3A1 SMAD7 SMAP1 SMG7 SNIP1 SNRK SNRNP40 SNRPB SNRPD2 SNRPN SNX13 SP3 SPOPL SQSTM1 SRCAP SRP54 SRSF10 SRSF11 SSBP3 SSH1 SSNA1 ST13 ST3GAL5 STAG2 STAT5A STAU1 STK17A STK17B STRAP STUB1 STX16 STX18 SUMO2 SUPT5H SUPT6H SURF4 SYNE1 SYTL1 SYTL2 TACC1 TAF1 TAGAP TAPT1 TAX1BP1 TBC1D10C TBC1D2B TBCD TBK1 TCERG1 TCF25 TCF7 TDG TGFB1 TGS1 THOC1 THRAP3 TIGAR TLE3 TLE5 TLK2 TLN1 TM9SF3 TMEM120B TMEM219 TMEM242 TMEM243 TMEM256 TMEM258 TMEM50A TMF1 TMSB10 TNF TNFRSF1B TOB1 TOM1 TOR1A TP53BP1 TRABD TRAF3IP3 TRAPPC6A TRIM22 TRIP12 TRMT112 TSEN54 TSHZ1 TSPO TSTD1 TSTD2 TTC19 TUBA4A TUBB2A TUT4 TXNIP UBE2B UBE2D2 UBE2L3 UBE2Q2 UBE2V1 UBE4A UBL3 UBN1 UBR4 UBXN4 UCP2 UFL1 ULK1 ULK4 UPP1 UQCR11 USP16 USP22 USP4 USP42 USP8 USP9Y UTY VAMP2 VDAC1 VIM VPS13C VPS26A VPS28 WDR11 WDR47 WIPI2 WSB1 XCL2 XPC XPO1 XPO6 XRCC5 XRN1 YARS1 YIPF5 YPEL5 YY1AP1 ZBTB43 ZC3HAV1 ZDHHC7 ZFC3H1 ZFP91 ZFR ZNF14 ZNF276 ZNF335 ZNF430 ZNF431 ZNF506 ZNF622 ZNF652 ZNF654 ZNF708 ZNF721 ZNF827 ZZEF1
Column: jci-134-177492-s266.xlsx-scRNAseq_CD8-DEGs_between_Teplizumab_and_Placebo_avg_log2FC_0_2_and_p_value_adjusted_0_05_1

Genes (866): ABCA1 ABCC1 ABCF1 ABCG1 ABHD2 ABL1 ABLIM1 ABTB3 ACACA ACAP1 ACAP2 ACIN1 ADAM10 ADAR ADIPOR2 ADK AGO2 AGPAT3 AGPS AHCTF1 AHR AKAP9 AKT3 ALG5 AMBRA1 AMD1 ANKRD12 ANKRD17 ANKRD28 ANKRD36 ANKRD36C ANKRD44 ANXA2 AP3B1 APBA2 APOL6 APPL2 ARB2A ARFGEF1 ARGLU1 ARHGAP15 ARHGAP26 ARHGAP45 ARHGDIB ARHGEF3 ARHGEF7 ARID2 ARID5A ARID5B ARIH1 ARL14EP ARL15 ARMH3 ARPC3 ASAP1 ASB3 ASXL1 ATAD2B ATF3 ATF4 ATG2A ATP11B ATP5MC3 ATP5MG ATP6V0E1 ATP6V1G1 ATP8A1 ATP9B AVL9 B2M B3GLCT BACH2 BBLN BDP1 BIRC2 BIRC3 BIRC6 BMAL1 BOD1L1 BRAF BRD4 BRWD1 BST2 BTBD10 BTBD9 BTF3 BTG3 BTN3A1 BTRC BZW1 C19orf53 C1orf21 CA5B CALM2 CAMK1D CAPN7 CAPZA1 CARD11 CASZ1 CBFA2T2 CBLB CBX4 CCDC91 CCL3 CCL3L1 CCND2 CCND3 CCNH CCNL2 CCNY CD247 CD48 CD5 CD53 CD63 CD7 CD8A CD96 CDC37 CDC42SE2 CDK12 CDK17 CDKAL1 CDS2 CDV3 CELF2 CEP95 CERK CHD2 CHD3 CHD4 CHD7 CHIC2 CHKA CHST11 CHST12 CIAO1 CKS2 CLASP1 CLASP2 CLIP1 CLIP4 CLTA CMIP CNBP CNOT4 CNOT6L COA1 COG5 COMMD1 COP1 COPA CORO1A COX5B COX6A1 COX6B1 COX7B COX7C COXFA4 CREBBP CRLF3 CRTAM CRTC2 CRY1 CSKMT CSRNP1 CTSW CUL1 CUX1 CXCR4 CXorf38 CYCS CYLD CYRIB CYTH3 CYTIP DCTN3 DDIT3 DDX24 DDX39B DENND4C DIP2A DIP2B DIS3L2 DNAJB1 DNAJC1 DNAJC8 DNM2 DOCK8 DPYD DSTN DTNBP1 DUSP8 DYM DYNC1H1 ECPAS EDF1 EEF1B2 EEF1G EEF2 EFHD2 EIF3A EIF3G EIF4A3 EIF4B EIF4G2 EIF5 ELMO1 EMC7 EMC8 EPC2 EPHA4 ERBIN ERC1 ERH ERN1 ESYT2 ETV6 EXOC2 EXOSC6 FAF1 FAM133B FAM13B FAM168B FAM169A FAM222B FAM3C FAM43A FAR1 FAU FBXL17 FBXL20 FBXO11 FBXO34 FGFBP2 FHIP2A FKBP11 FMNL1 FNBP4 FNDC3A FNIP1 FOXJ3 FOXK2 FOXN3 FOXO1 FRS2 FRYL FTH1 FTL FTO FUS FYB1 FYN GAB2 GADD45B GALM GALNT11 GALNT2 GATAD2B GBP5 GCN1 GLG1 GMCL1 GNAS GNB1 GNG5 GNL3 GOLGA4 GOLGA8A GOLGA8B GOLGB1 GPATCH8 GPR132 GRAMD1B GRK5 GTF2A2 GYPC GZMA GZMB GZMH GZMM H1-4 H2AX H3-3A H4C3 HAUS3 HBB HCST HECTD4 HERC3 HEXIM1 HIF1A HINT1 HIPK2 HIPK3 HIVEP2 HLA-A HLA-DMA HLA-DPB1 HLA-DQB1 HMGB2 HMGN1 HMGN3 HNRNPA2B1 HNRNPK HOPX HSPA5 HSPH1 HYCC2 IER3 IFITM2 IFNG IFNGR1 IGF2R IL10RA IL4R IL6ST ILF3 INPP5D IP6K1 ITCH ITFG1 ITGAE ITGAV ITK ITM2B ITPR2 JAZF1 JMJD1C JMY JOSD1 JUN KAT6B KDM2A KDM4C KDM5A KDM6A KDM7A KIF13B KIF20B KIF2A KIN KLF12 KLF3 KLHL20 KLHL24 KLRB1 KLRD1 KLRF1 KMT2A KMT2D KPNA1 KPNA2 KPNA6 LATS2 LEPROTL1 LGALS1 LIMD2 LIME1 LITAF LLGL2 LMBR1 LMBRD1 LPGAT1 LRBA LRIG1 LRPPRC LUC7L2 LUZP1 LYZ MAGT1 MANBA MAP2K4 MAP3K12 MAP4K5 MAPK1 MAPK8 MARCHF3 MARCHF7 MARCKSL1 MBNL2 MBP MCL1 MCM9 MCTP2 MCUB MDFIC MDM4 MED21 METAP2 METRNL MFSD6 MGAT1 MGAT4A MGAT5 MIA3 MICU2 MIDEAS MIDN MKLN1 MKNK2 MLLT10 MLLT3 MNAT1 MOB2 MOB4 MON2 MRPL3 MRPL47 MT-ATP8 MT-CO2 MT-CYB MT-ND1 MT-ND3 MT-ND4L MT-ND5 MT2A MTCH1 MTF2 MTHFD1L MTMR1 MYCBP2 MYH9 MYL12B N4BP1 N4BP3 NABP1 NACA NAMPT NBAS NBDY NCALD NCK2 NCOA1 NCOA2 NCOA5 NCS1 NDUFB4 NDUFB7 NDUFC2 NEK7 NEU1 NF1 NFATC2 NFATC2IP NFATC3 NFKB2 NKG7 NLRC3 NLRC5 NMRK1 NOL4L NOL8 NOP58 NPC1 NPIPB5 NR2C2 NR3C1 NR4A3 NRF1 NSMAF NSMCE2 NT5C2 NT5C3A NUDT4 NUFIP2 NUP214 NUS1 NXF1 ODC1 OLA1 OSBPL3 OSBPL8 OTULINL P2RY8 PABPC4 PACS1 PAFAH1B1 PAM PAN3 PARL PARP8 PBX4 PCBP2 PCED1B PCGF5 PCM1 PCNX1 PDE3B PDE7A PDE8A PELI2 PER1 PFDN2 PHF12 PHF5A PHIP PI4KA PIAS1 PICALM PIP4K2A PITPNA PITPNC1 PKN2 PLAC8 PLCB1 PLCL2 PLEKHF1 PLEKHO1 PLK3 PLXND1 PNPLA2 POLR2A POLR2I POMP PPIB PPIL3 PPM1B PPP1R10 PPP1R13B PPP1R15A PPP1R16B PPP2R2B PPP2R5C PPP3CA PPP3CC PPP3R1 PPP6R3 PRDM2 PRKCA PRKCB PRKCE PRKCH PRKCI PRKCQ PRKD3 PRMT2 PRP4K PRPF40A PSMB1 PSMB6 PSMD12 PSMD13 PSMD5 PSME4 PTBP2 PTCH2 PTEN PTGER4 PTK2B PTPN12 PTPRJ PTS PTTG1IP PUM2 QTMAN RAB10 RAB11A RAB2A RAB3GAP1 RAB4A RAB6A RAB7A RABEP1 RABGAP1 RABGEF1 RAC1 RAF1 RALGAPA1 RALGAPA2 RANBP2 RANBP9 RAP1A RAP1B RAPGEF2 RASA1 RASA2 RASA3 RASSF3 RB1 RB1CC1 RBM25 RBM5 RBM8A RBMS1 RBMX RC3H1 RELCH RELL1 RFFL RFTN1 RGCC RGS1 RHOB RHOC RHOH RIC8A RIF1 RIN3 RMC1 RNF111 RNF115 RNF13 RNF169 RNF19A RNF216 RNF34 RNF38 RNF4 RNF7 RNGTT ROCK1 RPA3 RPL10 RPL14 RPL15 RPL18 RPL19 RPL24 RPL29 RPL36AL RPL41 RPL7A RPL9 RPS10 RPS16 RPS19BP1 RPS23 RPS27A RPS3 RPS3A RPS6KA3 RPS7 RRBP1 RSRC1 RSRC2 RTF1 RUNX1 RYBP S100A6 S100A9 S1PR5 SAMD3 SAMTOR SAP18 SARNP SAT1 SCMH1 SDF2L1 SDR42E2 SEC11A SEC24B SEC61B SEC61G SETD2 SF3B1 SF3B5 SF3B6 SFMBT1 SFMBT2 SGK1 SGMS1 SH3D19 SH3KBP1 SIDT1 SIK3 SIMC1 SIPA1L1 SKI SLA2 SLC16A3 SLC20A2 SLC25A26 SLC25A3 SLC38A2 SLCO3A1 SLIRP SMAD3 SMAD4 SMAD7 SMAP1 SMARCA5 SMCHD1 SMG1 SMPD4 SMURF1 SMURF2 SMYD3 SND1 SNRK SNRNP200 SNRPA1 SNRPB SNRPD2 SNRPE SNU13 SNX1 SNX13 SNX14 SNX9 SOCS3 SORL1 SOS1 SOS2 SPAG9 SPCS2 SPEN SPIDR SPOCK2 SPON2 SPPL3 SPTAN1 SPTBN1 SQLE SREK1 SRP19 SRPK2 SRRM2 SRSF11 SRSF7 SRSF9 SSBP1 SSR4 ST3GAL5 STAG1 STAT4 STAT5A STIM1 STK39 STK4 STRAP STT3B STX18 SUCLG2 SUMO2 SYNE1 SYNJ1 SYTL2 SYTL3 TACC1 TBC1D22A TBL1X TBL1XR1 TC2N TCF12 TCF7 TCOF1 TENT2 TEX14 TFDP2 TFRC TG TIFA TLE1 TLE3 TLK1 TMEM131 TMEM131L TMEM161B TMEM181 TMEM259 TMEM59 TNF TNIK TNKS TNPO3 TNRC6A TNRC6B TNRC6C TOP2B TOR1A TOX TPR TRA2B TRAPPC10 TRPC4AP TRRAP TSEN54 TSG101 TSPYL2 TSPYL4 TTC39C TUBB4B TXLNG TYROBP TYW1 U2SURP UBA52 UBAC2 UBC UBE2A UBE2D2 UBE2E3 UBE2F UBE2K UBE2L3 UBE2M UBE2R2 UBE2S UBE2W UBE3A UBR3 UBR4 UBR5 UQCRB UQCRH USP33 USP42 USP47 USP9X VAV3 VIM VPS13A VPS13B VWA8 WDFY2 WDPCP WDR37 WDR7 WDR74 WIPF1 WWOX WWP2 XPO1 XPR1 XRN1 YAF2 YARS1 YBX3 YES1 YIPF4 YME1L1 YTHDC1 ZBED4 ZBTB10 ZBTB16 ZBTB20 ZBTB44 ZC3H12A ZC3H15 ZC3H18 ZC3HAV1 ZCCHC17 ZDHHC17 ZEB1 ZFAND3 ZFAND5 ZFAND6 ZFC3H1 ZFP36L2 ZFX ZFYVE28 ZHX2 ZMAT2 ZNF148 ZNF254 ZNF335 ZNF506 ZNF644 ZNF652 ZNF675 ZNF708 ZNF721 ZNFX1 ZNRF2 ZRSR2
Column: jci-134-177492-s267.xlsx-scRNAseq_CD8-DEGs_between_Responders_and_Non_responders_in_the_teplizumab_group_avg_log2FC_0_2_and_p_value_adjusted_0_05

Paper: PMC11405034 (part 1 of 4)
